Paper: PMC8812766
Source: Rummagene, which extracts columns of genes from supplementary tables. Genes are given as human symbols even where the study used another organism, and not in the table's order.

Column: TMDN_A_1972051_SM0284.docx-0-Fragment_No
Caption: Supplemental Material  Click here for additional data file
Genes (10): F12, F8, F3, F9, ATP5PF, F10, F7, F2, F11, F5
